Paper: PMC8455896
Source: Rummagene, which extracts columns of genes from supplementary tables. Genes are given as human symbols even where the study used another organism, and not in the table's order.

Column: Table_1.xlsx-Supplementary_table2-Supplementary_table_2_Primer_pairs_used_in_this_study
Caption: and five healthy controls (the metadata of samples for fecal transplantation are shown in **Supplementary Table 1**)  Click here for additional data file
Genes (6): CCL2 CLDN1 CLDN4 IL10 IL17A OCLN
